Paper: PMC12295632
Gene lists read by software from the paper's tables and supplementary files (Rummagene). Names were converted to human gene symbols, whatever the organism studied; row order is not kept.

Column: ijms-26-06762.nxml-Table_1-Gene_Symbol
Genes (27): FDX1, PRDX3, PSMC5, ATP2B4, NDUFS6, VAPB, CS, SDHA, ACAT1, UQCRFS1, DNAH2, PSMB10, DMGDH, VAMP2, ACADVL, TOMM7, DLST, LONP1, ATP5MJ, STIP1, PSMA8, UQCRC1, PARK7, SLC25A11, PSMB3, PSMB5, ATP5PD
